Paper: PMC2875023
Source: Rummagene, which extracts columns of genes from supplementary tables. Genes are given as human symbols even where the study used another organism, and not in the table's order.

Column: gkq008_nar-02220-a-2009-File009.xls-Supplementary_Table_6-Gene_Symbol
Caption: [Supplementary Data]
Genes (17): ABLIM1, ANK3, ATL2, ATP2A2, CLASP2, CLTB, IDE, MARCHF6, MICAL2, PBRM1, PICALM, REPS1, SIPA1L1, SNX13, SPTBN1, VPS13C, VPS39

Column: gkq008_nar-02220-a-2009-File007.xls-Feuil1-Unnamed_0; gkq008_nar-02220-a-2009-File007.xls-Feuil1-Unnamed_12
Caption: [Supplementary Data]
Genes (45): CELF1, CELF2, CELF4, ELAVL4, HNRNPA1, HNRNPA2B1, HNRNPC, HNRNPF, HNRNPH1, HNRNPL, KHDRBS1, KHDRBS3, MBNL1, MBNL2, MBNL3, NOVA1, NOVA2, PTBP1, PTBP2, QKI, RBFOX1, RBFOX2, RBM14, RBM17, RBM23, RBM25, RBM39, RBM4, RBM5, SFPQ, SFSWAP, SRRM1, SRSF1, SRSF10, SRSF2, SRSF3, SRSF4, SRSF5, SRSF6, SRSF7, SRSF9, TIA1, TIAL1, TRA2A, TRA2B

Column: gkq008_nar-02220-a-2009-File008.xls-Feuil1-Profiling_of_exons_from_genes_coding_for_transcription_factors_across_tissues
Caption: [Supplementary Data]
Genes (69): ADNP, ARID5B, ASCC2, ASH2L, ASXL1, BACH1, BPTF, CERS6, CHD9, CREBBP, CSDE1, FAM120B, FHL1, FRY, FRYL, GTF3C2, HBP1, HDAC6, HIPK3, HP1BP3, JMJD1C, KDM2A, KMT2E, LANCL2, LMO3, MCM7, MED12, MED24, MEF2C, MGA, MLLT10, MYCBP2, NCOA5, NCOR1, NFATC3, NFKBIB, NOTCH2, NR4A1, NSD1, PBRM1, PCGF5, PHF21A, PHF6, PIAS2, RALGAPB, RCOR3, RELA, RERE, RNF114, RO60, RORA, RSF1, SFPQ, SGF29, SMARCA2, SMARCA5, SMARCC1, SON, STAT1, TAF2, TBL1XR1, TCF12, TCF4, TRIM33, TRRAP, TTLL5, ZBTB20, ZEB2, ZKSCAN1

Column: gkq008_nar-02220-a-2009-File008.xls-Feuil1-Unnamed_15
Caption: [Supplementary Data]
Genes (70): ADNP, ARID5B, ASCC2, ASH2L, ASXL1, BACH1, BPTF, CERS6, CHD9, CREBBP, CSDE1, FAM120B, FHL1, FRY, FRYL, GTF3C2, HBP1, HDAC6, HIPK3, HP1BP3, JMJD1C, KDM2A, KMT2E, LANCL2, LMO3, MCM7, MED12, MED24, MEF2C, MGA, MLLT10, MYCBP2, NCOA5, NCOR1, NFATC3, NFKBIB, NOTCH2, NR4A1, NSD1, PBRM1, PCGF5, PHF21A, PHF6, PIAS2, RALGAPB, RCOR3, RELA, RERE, RNF114, RO60, RORA, RSF1, SFPQ, SGF29, SMARCA2, SMARCA5, SMARCC1, SON, STAT1, TAF2, TBL1XR1, TCF12, TCF4, TRIM33, TRRAP, TTLL5, WDR11, ZBTB20, ZEB2, ZKSCAN1
